Paper: PMC6218186
Source: Rummagene, which extracts columns of genes from supplementary tables. Genes are given as human symbols even where the study used another organism, and not in the table's order.

Column: blc-1-1-blc150012.nxml--Gene
Caption: with adjuvant chemotherapy. The signature consists of nine genes that are up-regulated in males (**Supplementary Table S2**)  Sex Identification Signature (SIS)TXLNG2PKDM5DEIF1AYDDX3YRPS4Y1UTYZFYUSP9YZNF503-AS1
Genes (7): EIF1AY, KDM5D, DDX3Y, UTY, USP9Y, ZFY, RPS4Y1
